Paper: PMC7273925
Gene lists read by software from the paper's tables and supplementary files (Rummagene). Names were converted to human gene symbols, whatever the organism studied; row order is not kept.

Column: Table_1.DOCX-0-Transcript
Caption: the collected renal tubules and the expression of NBCe2 was determined by RT-PCR (see **Supplementary Table S1**)  Click here for additional data file
Genes (6): AQP1, SLC12A3, AQP2, SLC12A1, SLC4A4, SLC4A5
